Paper: PMC7595251
Source: Rummagene, which extracts columns of genes from supplementary tables. Genes are given as human symbols even where the study used another organism, and not in the table's order.

Column: v1.xml-Table_1-Gene
Genes (9): ABI3, FAM117A, GNGT2, NGFR, NXPH3, PHOSPHO1, SLC35B1, SPOP, ZNF652
